Source: Rummagene, which extracts columns of genes from supplementary tables. Genes are given as human symbols even where the study used another organism, and not in the table's order.

Genes (48): ACAP1 ADA2 APOBEC3H ARHGAP15 BLNK CCR5 CCR7 CD1B CD1E CD247 CD27 CD37 CD3D CD3E CD3G CD40LG CD48 CD79A CD79B CIITA CSF2RB CXCR5 CXCR6 CYTIP FLT3 GRAP2 ICOS IRF4 ITGAL ITK LCK LGALS2 LILRA4 LTB LY9 NCKAP1L PRKCB PSTPIP1 PTPRC SH2D1A SLAMF1 SLAMF6 STAT5A TLR10 TNFRSF17 TSHR WAS ZAP70
Column: 12885_2019_6414_MOESM3_ESM.xls-Supplementary_table_2-Supplemental_Table_2_HRs_of_48_PIGs_shared_by_6_cancer_types_FDR_0_05
Caption: cells are associated with a good prognosis in head and neck squamous cell carcinoma [**3**]  Additional file 3: Table S2. HRs of 48 PIGs shared by 6 cancer types (FDR < 0.05)

Paper: PMC6915928
